Paper: PMC9366219
Source: Rummagene, which extracts columns of genes from supplementary tables. Genes are given as human symbols even where the study used another organism, and not in the table's order.

Column: Table_1.docx-0-qRT-PCR_primers
Caption: Cycler (Bio-Rad, California, CA, USA). The primer sequences are listed in Table 1 and **Supplementary Table S1**  Click here for additional data file
Genes (11): CREM MAP4K5 MAP3K1 BAG4 BCL2L11 JUN CASP3 AKT2 MAP2K4 JDP2 MAP4K2
